Paper: PMC10927314
Source: Rummagene, which extracts columns of genes from supplementary tables. Genes are given as human symbols even where the study used another organism, and not in the table's order.

Column: etat-05-1002201.nxml-Table_2-Gene_name
Genes (5): ATP6V1E1, GNPDA1, GUSB, HSPA9, LOX
